Paper: PMC5993942
Source: Rummagene, which extracts columns of genes from supplementary tables. Genes are given as human symbols even where the study used another organism, and not in the table's order.

Column: mmc2.xlsx-CXCR7_is_in_blue_module-bwModuleColors; mmc3.xlsx-CXCR7_is_in_blue_module-bwModuleColors
Caption: submitted to Gene Set Enrichment Analysis (GSEA) (http://software.broadinstitute.org/gsea/login.jsp;jsessionid=2759025EB5AA18A7B83495B7C8C3C49F) to determine ACKR3 gene/module biological relevance (**Tables S1**)  Document S2. Table S1
Genes (1832): AADAT AAMP AASS AATF ABCB10 ABCE1 ABCF1 ABCF2 ABCF3 ABL1 ABLIM1 ACAP2 ACBD3 ACKR3 ACO1 ACSF3 ACSM6 ACTR1B ACTR3 ACTR6 ACVR2A ADAM21 ADAR ADARB2 ADCY5 ADCY8 ADCY9 ADM ADNP2 AFAP1L2 AFF3 AFP AGER AGFG2 AGGF1 AGK AGMAT AGO3 AGPAT5 AHCY AHDC1 AK7 ALAD ALDOC ALKBH3 ALKBH7 AMIGO3 ANAPC16 ANKDD1A ANKEF1 ANKFN1 ANKFY1 ANKHD1-EIF4EBP3 ANKLE1 ANKRD13B ANKRD16 ANKRD26 ANKRD27 ANKRD35 ANKRD49 ANKRD9 ANKS4B ANO9 ANP32D ANPEP ANTKMT AP1B1 AP4B1 AP4S1 APBB1 APH1B APMAP APOM APOO APPBP2 ARAP1 ARAP3 AREL1 ARF6 ARFGAP3 ARFIP2 ARHGAP15 ARHGAP18 ARHGAP20 ARHGAP39 ARHGAP9 ARHGEF10L ARHGEF11 ARHGEF6 ARHGEF9 ARID1A ARID1B ARID4A ARID5B ARIH1 ARIH2 ARMC7 ARMC9 ARMCX2 ARX ASAP1 ASB13 ASB6 ASB7 ASH1L ASTN2 ASXL1 ATAD1 ATF1 ATF7IP2 ATM ATMIN ATOH8 ATP11A ATP2B4 ATRNL1 ATRX ATXN10 ATXN3 ATXN3L ATXN7L3 AVIL AWAT2 AXIN1 B3GALNT1 B3GALNT2 BACH1 BAG3 BAGE BAHCC1 BANK1 BAX BAZ1A BAZ1B BBS7 BCL2L1 BCL7C BCL9L BCO1 BCORL1 BDKRB2 BDNF BEND4 BHMT2 BICRA BICRAL BIN3 BIRC5 BIVM BLOC1S5 BLTP1 BLVRA BNIP3L BOLA1 BORCS8-MEF2B BPI BPIFC BPNT1 BPNT2 BRAF BRCA1 BRCA2 BRD2 BRD4 BRMS1L BRS3 BSX BTBD16 BTG4 BTLA C11orf87 C12orf76 C14orf180 C16orf54 C16orf78 C16orf90 C1S C2 C2CD3 C2CD4D C3orf49 C4BPB C4orf33 C4orf50 C8orf76 C9orf43 CA11 CA4 CA6 CAMKMT CAPN11 CAPN2 CARF CARHSP1 CARS1 CARTPT CASP12 CATSPERD CATSPERQ CATSPERZ CAV1 CBFA2T3 CBR1 CBR3 CBX5 CCDC126 CCDC136 CCDC150 CCDC157 CCDC158 CCDC160 CCDC170 CCDC196 CCDC30 CCDC6 CCDC68 CCDC69 CCDC74B CCDC81 CCDC83 CCNH CCZ1B CD244 CD99 CDC14C CDC42EP1 CDC42EP3 CDC45 CDC50A CDH8 CDH9 CDHR1 CDHR2 CDHR5 CDK1 CDK20 CDK4 CDKN2AIP CDPF1 CDR2 CDS1 CEACAM4 CEBPZ CELF5 CENPI CENPV CEP120 CEP95 CES2 CFAP276 CFAP36 CFAP52 CFAP61 CFAP73 CHAF1B CHAT CHCHD1 CHCHD3 CHCHD4 CHCHD5 CHCHD6 CHCT1 CHI3L1 CHID1 CHKB CHL1 CHRNA6 CHST4 CIART CIB2 CIBAR1 CIMIP4 CINP CIP2A CISD1 CKAP2L CKMT1A CKS1B CLEC6A CLIC2 CLK2 CLN3 CNGB3 CNIH4 CNKSR2 CNKSR3 CNN1 CNPPD1 CNTNAP1 CNTNAP2 CNTNAP3 CNTNAP5 CNTROB COMMD10 COMMD4 COMT COPS6 COPS9 COQ6 CORO1C COXFA4L2 CPAP CPLANE1 CPNE8 CR1 CRACD CRAT CRB1 CRH CRIPT CRMP1 CRTC2 CRYGN CRYGS CSGALNACT2 CSH2 CSK CSMD1 CSMD2 CSMD3 CSNK1G1 CST11 CST4 CT45A3 CT47A10 CT47A11 CTBP2 CTDNEP1 CTDP1 CTDSP2 CTRB2 CTSE CTSG CTSK CTSL CTSV CTTNBP2NL CTU2 CTXN1 CTXN2 CUBN CXCL10 CXCL11 CXCL17 CXCL6 CXorf49B CYP4F2 D2HGDH DACH1 DAP DARS1 DAZ3 DAZAP2 DAZL DBN1 DCAF1 DCAF7 DCAF8L1 DCAF8L2 DCDC2 DCK DCTN2 DCXR DDB1 DDB2 DDC DDHD2 DDI2 DDN DDR2 DDT DDTL DDX20 DDX31 DDX43 DEFB108B DEFB110 DEFB127 DENND3 DENND6B DERL1 DES DGCR6 DGCR6L DGCR8 DGKD DGKG DGKH DGKK DGUOK DHCR7 DHDDS DHODH DHRSX DHX15 DHX16 DHX34 DIABLO DIO1 DISC1 DLX6 DMKN DMRTC2 DMWD DMXL1 DNA2 DNAAF10 DNAH8 DNAI3 DNAI4 DNAJB6 DNAJC25 DNM1L DNPEP DOCK8 DPH7 DPPA5 DRP2 DSG2 DUOX1 DUS4L DUSP1 DUSP10 DYDC2 DYNC1LI1 DYNC2I2 E2F3 E2F4 ECI2 EEF1A1 EEF1A2 EEFSEC EFHC1 EFHC2 EFR3A EFS EGF EGFLAM EGLN1 EGLN2 EGLN3 EGR4 EHBP1L1 EIF1AX EIF2B1 EIF2B2 EIF2B4 EIF2S3 EIF3F ELOVL4 EMC1 ENAH ENDOU ENG ENHO ENO3 ENTPD8 EPB41L3 EPB41L4A EPHA7 EPHB3 EPHB4 EPHB6 EPHX2 EPPIN ERC2 EREG ERI2 ERN2 ESM1 ESX1 ETAA1 ETFDH ETNK2 ETV3 EVPLL EZH1 F5 F8 FADS1 FAHD1 FAM133A FAM135B FAM181B FAM209B FAM222B FAM3D FAM89B FANCE FASTKD5 FAT3 FBLL1 FBN3 FBXL12 FBXL18 FBXL7 FBXO15 FBXO40 FBXW7 FCGR1A FCN1 FGF22 FHL2 FIBIN FNDC3A FNDC3B FNDC4 FNDC5 FNTA FNTB FOLR1 FOLR2 FOXI2 FRG1 FRG2B FRG2C FRK FRMD1 FRMPD1 FTHL17 FUCA2 FUT9 FZD3 GAGE12F GAGE2B GALNT17 GALNT2 GAPT GAST GCA GCC1 GCG GCH1 GCLM GDF10 GDF6 GFOD2 GFRAL GFUS GIMAP2 GLG1 GLI2 GLI3 GLOD5 GLP1R GMCL1 GMCL2 GMDS GMPS GNA13 GNAI3 GNG13 GNG3 GNGT1 GNGT2 GNL3 GNL3L GOLGA2 GOLGA3 GOLGA5 GOLGA6A GOLGA7 GON4L GPA33 GPKOW GPN2 GPR152 GPR25 GPRASP1 GREB1L GRIK1 GRIK3 GRK4 GRM8 GRXCR2 GSDMA GSDMB GSG1 GSK3B GSN GSPT1 GSTA5 GTF2IRD2 GYPC GZMM H1-7 H2AC7 H4C1 H4C3 H4C6 H4C9 HABP2 HACL2 HADHB HAUS7 HBG2 HBM HBP1 HCCS HCFC1R1 HEMGN HERPUD1 HERPUD2 HES2 HFE HIVEP2 HLA-DQB1 HLA-DQB2 HLA-DRA HLA-DRB1 HLTF HM13 HMBOX1 HMCN1 HMG20A HMG20B HMGCLL1 HNRNPM HOGA1 HS3ST3A1 HS6ST1 HSD17B1 HSPA12B HSPA1A HSPB3 HSPB8 HTR2B HYKK IER3IP1 IFFO2 IFNGR2 IFRD2 IFT20 IFT25 IGFBP4 IHO1 IL17RC IL19 IL1B IL22RA2 IL31 IL33 IL36G IL36R IL6ST IMP3 IMP4 IMPACT IMPDH1 IMPG1 INA INF2 ING4 ING5 INHA INHBA INSM1 INSR INTS6L IPO7 IQCF5 ITFG1 ITFG2 ITGA6 ITGAD ITGAM ITGAX ITGB3BP ITGBL1 ITIH1 ITPKB ITPRID2 ITPRIPL1 IYD KAT7 KAT8 KCND2 KCNJ3 KCNJ5 KCNJ8 KCNK2 KCNK3 KCNK4 KCNK5 KCNK6 KCNK9 KCNMB1 KCNMB2 KCNMB4 KCNN2 KCNN3 KCNS1 KCTD1 KCTD11 KCTD17 KCTD18 KCTD19 KCTD2 KCTD5 KDELR2 KDM1B KDM4B KDM4C KDM4E KDM6A KDM6B KDR KGD4 KHDC1 KHDRBS1 KIAA0319L KIAA0408 KIAA1143 KIAA1191 KIF17 KIF20B KIF23 KIF2B KIFC3 KIR2DL3 KIR3DL1 KISS1 KLC4 KLHL1 KLHL21 KLHL23 KLHL24 KLHL26 KLHL30 KNL1 KRTAP4-12 KRTAP4-7 KRTAP4-8 KRTAP4-9 KRTAP5-7 KRTAP8-1 L3MBTL1 LAMA3 LAMP5 LAMTOR2 LAMTOR4 LANCL3 LASP1 LBH LDHAL6B LGSN LGTN LHCGR LIG4 LILRA2 LPAR3 LPAR6 LPXN LRIG1 LRP8 LRRC37B LRRC39 LRRC45 LRRC75A LSM6 LTAP1 LTBP1 LY96 LYG1 LYG2 LYPD4 LYRM2 LYRM4 LYRM7 LYSMD3 MACIR MAGEA1 MAGEA3 MAGEA6 MAGEB2 MAGEC3 MAGED2 MAGIX MAMDC4 MAN2A2 MAN2B1 MAN2B2 MAP2K2 MAP3K1 MAP3K4 MAP4K2 MAP9 MAPK13 MAPK14 MAPK15 MAPK8IP2 MARCO MARVELD3 MAZ MBD3 MBD3L2 MBD3L5 MBD4 MBD5 MBLAC2 MBOAT1 MBOAT2 MCM6 MDFIC MDK MECR MED10 MED14 MED19 MED21 MED9 MEGF11 MEGF6 MEIOC METTL14 METTL2B MFAP3L MFN1 MGAT2 MGAT3 MGAT4B MIS12 MIX23 MKNK1 MLANA MLC1 MLF1 MLF2 MLXIPL MLYCD MMP19 MMP23B MMP9 MRAS MRE11 MRPL1 MRPL14 MRPL15 MRPL18 MRPL20 MRPL21 MRPL41 MRPS18C MRPS25 MRPS26 MRPS6 MS4A12 MS4A13 MS4A7 MS4A8 MSH5 MSLN MTREX MYBL2 MYBPC2 MYBPC3 MYBPHL MYCBPAP MYCL MYF6 MYH11 MYH13 MYH14 MYH15 MYH4 MYL3 MYO1D MYO5C MYO6 MYO7A MYO9A MYOM2 MYOM3 MYOZ2 MYT1L MZT1 N4BP2 N4BP3 NAA40 NAA50 NACC2 NAGA NAGK NAGLU NAGPA NAIF1 NAIP NAMPT NANOG NAPRT NCAM1 NDFIP2 NDUFA13 NDUFA7 NDUFB1 NDUFB8 NDUFC2 NDUFS3 NDUFS5 NDUFS6 NEDD8 NEK5 NELFA NENF NFE2L2 NID1 NID2 NIPAL1 NIPSNAP1 NIPSNAP3B NISCH NIT2 NKAIN2 NKAP NKD2 NKIRAS1 NKX2-2 NKX3-2 NLRC4 NLRP2 NLRP3 NLRP9 NME1-NME2 NMRAL1 NOL9 NOMO1 NONO NOTCH1 NOTCH3 NOTCH4 NPDC1 NPEPPS NPFF NPHS1 NPW NR1H3 NR2C2 NRBF2 NRIP2 NRIP3 NRK NRN1 NRSN1 NRTN NRXN2 NRXN3 NSUN3 NT5C1B NT5E NTAQ1 NUBPL NUDT12 NUDT7 NUDT9 NUSAP1 NUTM2D ODAD2 OR4D9 OR4N5 OR52B4 OR52B6 OR56A3 OR6B3 OR6C3 OR6M1 OR6S1 OR7C2 OR8A1 OR8U1 ORC4 ORC5 OSBPL9 OSCAR OSTM1 OSTN OTUD1 OTULINL P2RY12 P3H3 PADI4 PAFAH1B1 PAG1 PAIP2B PALM3 PANK3 PAPLN PAPOLA PAPSS2 PAQR4 PARM1 PARP8 PATE2 PAX7 PAXIP1 PBLD PBX3 PCDHA1 PCDHA9 PCDHGA1 PCGF6 PCK1 PCSK4 PCYOX1 PCYOX1L PCYT2 PDAP1 PDCD1 PDCD11 PDCD2 PDCD6IP PDCL PDCL3 PDE10A PDE11A PDE1A PDE1C PDE3B PDE4C PDIA5 PDIA6 PDK2 PDLIM3 PDPR PEG10 PFDN5 PGAM5 PGAP2 PGD PHB1 PHF20L1 PHLPP2 PHOSPHO1 PI4KA PIGU PIP PIP5K1A PKP2 PKP3 PKP4 PLA2G3 PLA2G7 PLA2R1 PLAC1 PLCB3 PLCD1 PLCD3 PLCL1 PLD2 PLEKHA3 PLEKHG7 PLK4 PMAIP1 PMPCA PNLIPRP1 PNLIPRP3 POFUT3 POGLUT3 POLL POLQ POLR2A POLR2B POM121 POMP POP5 PPAT PPFIA2 PPIA PPIAL4A PPIAL4C PPIP5K2 PPP1R12B PPP1R12C PPP1R15A PPP1R16B PPP1R1B PPP1R2B PRAMEF17 PRDM2 PRICKLE3 PRKAG1 PRKCSH PRKD2 PRPF38A PRPF39 PRPF40A PRPS1L1 PRR14 PRR20B PRRC2B PRRC2C PRRX2 PRSS1 PRSS12 PRSS16 PRSS33 PRSS58 PRSS8 PRUNE1 PRXL2C PSEN2 PSG8 PSMA1 PSMA4 PSMA6 PSMC3 PSMD1 PSMD9 PSME2 PSMG3 PSPC1 PTCHD3 PTCRA PTGFR PTGIR PTH2 PTP4A1 PTP4A2 PTPN1 PTPN12 PTPRB PTPRE PTPRF PTPRT PTPRZ1 PUS1 PWP1 QRSL1 QSOX2 QTMAN QTRT1 R3HDM1 RAB10 RAB11A RAB11FIP1 RAB11FIP2 RAB11FIP3 RAB11FIP4 RAB11FIP5 RAB12 RAB15 RAB20 RAB21 RAB22A RAB27B RAB30 RAB33A RAB37 RAB3C RAB5B RAB5C RABGEF1 RAD9B RAI1 RAI14 RALBP1 RALGAPB RALYL RAMAC RANBP17 RAPGEF6 RAPH1 RARA RARRES1 RASD2 RBAK RBM15 RBM45 RBM4B RBMS2 RBPJ RBSN RCC1L RCSD1 RDH10 RDH12 RDH8 RDM1 RDX REC114 REEP2 RELN REM1 RER1 RESP18 REST REV1 RFC5 RFK RFPL1 RFPL4B RFTN1 RFX2 RFX3 RFX4 RFX8 RGL1 RGMA RGPD6 RGS12 RGS6 RGS9 RHBDD3 RHOA RIC8B RLN3 RNASE12 RNASE8 RNASE9 RNF150 RNF180 RNF2 RNF24 RNF26 RNF4 RNF40 RNF5 RNF6 RNF7 RNPS1 ROBO1 RP2 RPL10A RPL32 RPL36A RPL37A RPL3L RPL7A RPLP0 RPN1 RPP25 RPRM RPRML RPS11 RPS19 RPS23 RPS5 RTL1 RTL4 RTN3 RTP4 RTTN RUFY1 RUFY2 RUNX1T1 S100A3 S100A8 S100G SAA2 SAA4 SAR1B SARNP SART3 SAT2 SAXO6 SCAF1 SCAPER SCG5 SCGB2A1 SCGB2A2 SCGB2B2 SCGB3A1 SCML1 SCN10A SCN2B SCN5A SCN7A SCN8A SCNN1D SCNN1G SCO2 SCRIB SCTR SCUBE3 SDAD1 SEC11A SEC16A SELE SEMA3C SEMA4A SERPINA10 SERPINA12 SERPINA4 SERPINA5 SESN2 SESTD1 SFMBT2 SH3BGRL2 SHANK1 SHB SHD SIK2 SIM1 SIRPB2 SIRT3 SLAMF7 SLC16A11 SLC22A3 SLC22A9 SLC23A1 SLC23A2 SLC24A3 SLC25A1 SLC25A5 SLC26A2 SLC26A7 SLC27A1 SLC27A4 SLC28A2 SLC29A2 SLC29A4 SLC2A11 SLC2A13 SLC2A3 SLC2A7 SLC2A8 SLC2A9 SLC30A4 SLC30A6 SLC30A8 SLC30A9 SLC31A2 SLC35E2B SLC35E4 SLC35F1 SLC35F5 SLC36A1 SLC39A13 SLC43A3 SLC51B SLC52A3 SLC67A2 SLCO1B3-SLCO1B7 SLCO3A1 SLIT2 SLITRK5 SMARCA4 SMARCAL1 SMARCC2 SMARCD1 SMC3 SMC4 SMDT1 SMIM14 SMIM20 SMOC2 SMR3A SMURF2 SNAI1 SNAPC2 SNAPIN SNRNP200 SNRNP27 SNTB1 SNUPN SNW1 SNX11 SNX25 SNX29 SOWAHB SOX12 SOX2 SP1 SP4 SPANXB1 SPANXN2 SPANXN5 SPATA24 SPATA31A5 SPINK4 SPINK5 SPINK9 SPINT1 SPINT4 SPIRE1 SPMAP2 SPNS1 SPNS2 SPP2 SPPL3 SPRR2D SPRR2G SPRY3 SRA1 SRARP SRD5A2 SRFBP1 SRI SRP54 SRRM2 SS18 SSBP1 SSBP3 SSH3 ST6GALNAC3 ST6GALNAC5 ST6GALNAC6 ST8SIA2 STAC2 STAU1 STK32C STK38 STMN4 STOML1 STRA6 STRIP2 STT3A STX11 STX16 SUCLG2 SUFU SULT1B1 SULT1C3 SUMO2 SUPV3L1 SUSD4 SV2C SYN1 SYNDIG1 SYS1 SYT11 SYT4 SYT8 TAF15 TAGAP TAGLN2 TARBP1 TAS2R8 TBC1D3G TBCE TBL1X TBL1Y TCF7 TEPSIN TESK1 TESPA1 TET2 TEX13A TEX36 TEX38 TFIP11 TGFBR3 THAP7 THRAP3 TIFAB TIGD2 TIGD4 TIGD6 TIMD4 TIMELESS TIMM8A TIMP1 TINCR TIPE1 TLR2 TLX3 TMC5 TMC6 TMEM119 TMEM127 TMEM129 TMEM132D TMEM132E TMEM134 TMEM139 TMEM150A TMEM171 TMEM182 TMEM198 TMEM201 TMEM214 TMEM223 TMEM233 TMEM234 TMEM237 TMEM41A TMEM64 TMEM82 TMEM86B TMEM9 TMEM97 TMLHE TMPRSS4 TMUB2 TNFAIP6 TNFRSF10B TNFRSF10D TNFSF12 TNN TNNT2 TNNT3 TNRC6B TOMM22 TOMM6 TP53BP1 TP53BP2 TP53TG3B TP73 TPBG TPD52 TPD52L3 TPRG1L TPRX1 TPX2 TRADD TRAF3IP2 TRAF3IP3 TRAF4 TRAF5 TRAF6 TRAF7 TRAM2 TRANK1 TRAP1 TRAPPC10 TRAPPC2 TRAPPC4 TRAPPC5 TRAPPC8 TRAPPC9 TRDN TREM1 TREX1 TRIAP1 TRIL TRIM17 TRIM27 TRIM28 TRIM48 TRIM49 TRIM50 TRIP6 TRIT1 TRMT6 TRPC3 TRPS1 TRPT1 TRPV6 TSC22D2 TSC22D4 TSEN34 TSG101 TSGA13 TSHR TSKS TSN TSNAX TSPAN1 TSPAN10 TSPAN31 TSPAN4 TSPAN5 TSPAN6 TSPAN8 TSPAN9 TSPYL5 TSSK4 TTC23 TTC23L TTC39B TTC9B TTI1 TTR TUBA1C TUBA3D TUT7 TXK TXLNG TXNDC17 TXNDC9 TXNIP TYRP1 TYSND1 TYW3 U2AF1 UAP1L1 UBA1 UBA3 UBA7 UBD UBE2K UBE2S UBL7 UBLCP1 UBN1 UBN2 UBOX5 UBP1 UBQLN4 UBR2 UBXN10 UCHL1 UCP3 UEVLD UGP2 UGT1A1 UGT2B4 ULK1 ULK2 UMPS UNC119 UNC13A UNC13D UNC5A UNC5C UNC93A UPF2 UPF3B UQCR11 UQCRC1 URAD URGCP URM1 UROC1 UROD UROS USP18 USP2 USP21 USP24 USP26 USP3 USP32 USP34 USP35 USP38 USP40 USP43 USP49 USP50 UTF1 UTP14A UTP18 UTP23 UTP3 UTP6 UTS2B UXT VAMP2 VAMP8 VCPIP1 VDR VGF VGLL4 VILL VIPR1 VIPR2 VMA12 VMO1 VN1R1 VN1R5 VNN1 VPS13D VPS37B VPS37C VPS37D VPS39 VPS8 VRK1 VRK2 VSIG10L VSTM2B VSTM2L VSX1 VSX2 VTA1 VWA1 VWA3B VWCE WAC WASF2 WASHC5 WASL WDFY2 WDFY3 WDR1 WDR12 WDR13 WDR18 WDR19 WDR25 WDR35 WDR41 WDR62 WDR64 WDR74 WDR81 WDR82 WDR91 WDR93 WEE1 WFDC10B WFDC9 WFIKKN1 WIPI2 WIZ WNK3 WNT11 WNT7A WNT9B WRAP53 WRAP73 WRN WSB1 WSB2 WSCD1 WT1 WWTR1 XAGE1B XDH XKR7 XPNPEP1 XYLT1 YAE1 YAF2 YAP1 YEATS2 YES1 YIF1A YIPF2 YIPF3 YIPF7 YPEL3 ZBTB21 ZBTB3 ZBTB40 ZBTB45 ZBTB46 ZBTB49 ZBTB7A ZC2HC1B ZC3H11A ZC3H12D ZC3H13 ZC3H4 ZC3H7A ZC3H8 ZC3HAV1 ZC3HC1 ZCCHC10 ZCCHC24 ZCCHC3 ZCWPW1 ZCWPW2 ZDHHC1 ZDHHC13 ZDHHC2 ZDHHC21 ZDHHC3 ZDHHC9 ZFAND1 ZFAND5 ZFAND6 ZFHX3 ZFHX4 ZFP14 ZFP36 ZFP36L1 ZFP36L2 ZFP42 ZFP82 ZFP92 ZFPM1 ZFYVE1 ZFYVE16 ZFYVE9 ZG16 ZIC4 ZIC5 ZIK1 ZMAT3 ZMIZ2 ZMPSTE24 ZMYM2 ZNF107 ZNF112 ZNF136 ZNF148 ZNF181 ZNF19 ZNF195 ZNF200 ZNF202 ZNF208 ZNF213 ZNF214 ZNF217 ZNF219 ZNF22 ZNF223 ZNF224 ZNF230 ZNF25 ZNF264 ZNF274 ZNF275 ZNF33A ZNF33B ZNF341 ZNF343 ZNF394 ZNF396 ZNF433 ZNF439 ZNF474 ZNF517 ZNF561 ZNF565 ZNF567 ZNF574 ZNF594 ZNF654 ZNF655 ZNF675 ZNF678 ZNF679 ZNF7 ZNF705D ZNF706 ZNF765 ZNF770 ZNF772 ZNF776 ZNF799 ZNF800 ZNF804A ZNF805 ZNF821 ZNF84 ZNF846 ZNG1A ZPBP ZSCAN9
